Paper: PMC7680895
Source: Rummagene, which extracts columns of genes from supplementary tables. Genes are given as human symbols even where the study used another organism, and not in the table's order.

Column: fgene-11-579964.nxml--MXW_vs_GMA
Caption: genes that are involved in the different steps of gestation, from fertilization to birth (**Table 6**)  List of the GSEA leading edge core genes that account for the enrichment of the GO biological process “Female Pregnancy” (GO: 0007565)HPGDCRHPSG7PSG5PSG4COL16A1AGTPSG11PSG8TAC3SCGB1A1PSG6PSG1PSG9
Genes (20): PSG8, CSH2, PSG9, CRH, COL16A1, FCGRT, TFCP2L1, PSG5, PSG11, PSG7, HPGD, SPRR2D, GHSR, SCGB1A1, PSG1, GHRL, TAC3, AGT, ADM, PSG6

Column: fgene-11-579964.nxml--Unnamed_2
Genes (8): F2, F12, PLG, PLAT, ITGA2, WAS, F7, PF4

Column: fgene-11-579964.nxml--Gene_symbol
Genes (46): IL27, PSG7, COX18, HLA-DRB5, PSG5, PSG1, IL3RA, IL27RA, IL1R1, PSG8, TFPI, CCL28, CCR10, IL18BP, CCL21, AGT, CKLF, CX3CL1, HLA-DRB3, HIF1A, CXCL12, CCL3, PLAT, NOS3, HLA-DRB4, IL38, CRH, CXCL3, APLN, PSG9, PSG6, IL18, IL17D, IL23A, PSG4, IL32, SULT1A2, CCL17, EFNA1, TAC3, PSG11, HLA-DMB, CCL2, EDN2, IL22RA1, IL11

Column: fgene-11-579964.nxml--MXW_vs_CTW
Genes (9): PPARD, ADM, CRH, SPRR2D, COL16A1, PRLHR, TAC3, CSH2, AGT

Column: fgene-11-579964.nxml--Unnamed_4
Genes (14): COL16A1, PSG8, PSG11, CRH, PSG1, TAC3, PSG9, PSG4, PSG7, PSG6, PSG5, HPGD, SCGB1A1, AGT
